Gene lists read by software from the paper's tables and supplementary files (Rummagene). Names were converted to human gene symbols, whatever the organism studied; row order is not kept.

Genes (8): CD200, CXCL13, FBLN7, ICOS, PDCD1, SGPP2, SH2D1A, TIGIT
Column: crc-23-0155-s01.docx-0-TLS_TFH_signature
Caption: pharynx and larynx, as well as balancing the proportion of HPV-positive and -negative cases (**Supplementary Table S1**)  Supplementary Table 1 shows Clinical characteristics of the cohort (n=162). Supplementary Table 2 shows TLS signatures employed in the analysis. Supplementary Table 3 shows Multivariate Cox Proportional Hazards analysis for the HNSCC cohort  Click here for additional data file

Genes (19): CCL20, CCR5, CD38, CD4, CD40, CD5, CSF2, CXCR3, GFI1, IGSF6, IL10, IL1R1, IL1R2, IL2RA, IRF4, MS4A1, SDC1, STAT5A, TRAF6
Column: crc-23-0155-s01.docx-0-TLS_Th1_signature

Genes (12): CCL18, CCL19, CCL2, CCL21, CCL3, CCL4, CCL5, CCL8, CXCL10, CXCL11, CXCL13, CXCL9
Column: crc-23-0155-s01.docx-0-TLS_chemokine_signature

Paper: PMC10588680
